Paper: PMC5844316
Gene lists read by software from the paper's tables and supplementary files (Rummagene). Names were converted to human gene symbols, whatever the organism studied; row order is not kept.

Column: 967TableS1.xlsx-Orthologs-Human_Gene
Caption: Click here for additional data file
Genes (47): ADARB1, ATP5PO, B3GALT5, CBS, CCT8, CHAF1B, CLIC6, COL18A1, DIP2A, DONSON, DOP1B, DSCAM, DYRK1A, EVA1C, GART, HEMK2, HSPA13, ITGB2, ITSN1, JAM2, KCNJ6, LTN1, MRPL39, MRPS6, NCAM2, PAXBP1, PCBP3, PDXK, PFKL, POFUT2, POTED, RCAN1, RRP1, RRP1B, RUNX1, SCAF4, SETD4, SH3BGR, SIM2, SOD1, SON, SYNJ1, TMEM50B, TRAPPC10, UBE2G2, USP25, WDR4

Column: 967TableS1.xlsx-Other_Orthologs-Human_Gene
Caption: Click here for additional data file
Genes (47): ABCG1, ADAMTS1, ADAMTS5, APP, B3GALT5, BACE2, C2CD2, CBR1, CBR3, CBS, CFAP410, CLIC6, COL6A1, COL6A2, CRYAA, ERG, ETS2, FAM3B, GABPA, GRIK1, HLCS, KCNJ15, MCM3AP, MORC3, MRPL39, MX1, MX2, OLIG1, OLIG2, PCNT, PFKL, POTED, PTTG1IP, PWP2, RBM11, SLC19A1, SLC37A1, SOD1, SON, SUMO3, TIAM1, TRPM2, TTC3, U2AF1, UBASH3A, UBE2G2, URB1

Column: 967TableS1.xlsx-No_Orthologs-Human_Gene
Caption: Click here for additional data file
Genes (126): AGPAT3, AIRE, ATP5PF, BACH1, BAGE3, BAGE4, BRWD1, BTG3, C21orf140, C21orf58, C21orf91, CFAP298, CHODL, CLDN14, CLDN17, CLDN8, CRYZL1, CSTB, CXADR, CYYR1, DNAJC28, DNMT3L, EPCIP, FTCD, GATD3, GET1, HMGN1, HSF2BP, HUNK, ICOSLG, IFNAR1, IFNAR2, IFNGR2, IGSF5, IL10RB, KCNE1, KCNE2, KRTAP10-1, KRTAP10-10, KRTAP10-11, KRTAP10-12, KRTAP10-2, KRTAP10-3, KRTAP10-4, KRTAP10-5, KRTAP10-6, KRTAP10-7, KRTAP10-8, KRTAP10-9, KRTAP11-1, KRTAP12-1, KRTAP12-2, KRTAP12-3, KRTAP12-4, KRTAP13-1, KRTAP13-2, KRTAP13-3, KRTAP13-4, KRTAP15-1, KRTAP19-1, KRTAP19-2, KRTAP19-3, KRTAP19-4, KRTAP19-5, KRTAP19-6, KRTAP19-7, KRTAP19-8, KRTAP20-1, KRTAP20-2, KRTAP20-3, KRTAP21-1, KRTAP21-2, KRTAP21-3, KRTAP22-1, KRTAP22-2, KRTAP23-1, KRTAP24-1, KRTAP25-1, KRTAP26-1, KRTAP27-1, KRTAP6-1, KRTAP6-2, KRTAP6-3, KRTAP7-1, KRTAP8-1, LCA5L, LIPI, LRRC3, LSS, MAP3K7CL, MIS18A, MRAP, NDUFV3, NRIP1, PCP4, PDE9A, PIGP, PKNOX1, PRDM15, PRMT2, PSMG1, RIPK4, RIPPLY3, RSPH1, RWDD2B, S100B, SAMSN1, SIK1, SLC5A3, SLX9, SMIM11, SPATC1L, TCP10L, TFF1, TFF2, TFF3, TMPRSS15, TMPRSS2, TMPRSS3, TPTE, TSPEAR, UMODL1, USP16, VPS26C, YBEY, ZBTB21

Column: 967.nxml--Unnamed_9
Caption: We identified nine genes linked to rescuable neuromuscular defects in our study (**Table 2**)  Summary of HSA21 gene orthologs required for normal behaviors in C. elegansCOL18A1CBSDONSONEVA1CN6AMT1NCAM2POFUT2PDXKRUNX1SYNJ1
Genes (10): CBS, COL18A1, DONSON, EVA1C, HEMK2, NCAM2, PDXK, POFUT2, RUNX1, SYNJ1
